Source: Rummagene, which extracts columns of genes from supplementary tables. Genes are given as human symbols even where the study used another organism, and not in the table's order.

Genes (52): TJP2 CDK2 CDH1 BECN1 ATP1A1 ATG9A CYP8B1 ATG2A ASS1 ATG4B CXCL3 ATG101 ATG4A CLDN2 CCND1 IGFBP2 NR1H4 FZD10 FOXO1 CPT1B CXCL8 OTC ABCB11 ABCG2 ATG14 ASGR1 SLCO4C1 SLC10A1 ATG13 NAGS CDK4 FZD7 ABCC3 GAPDH OCLN CYP7A1 FOXO3 ATG2B FOXO4 SLC22A5 ATG9B MMP19 FOSL1 ULK1 PINK1 ASL MAP1LC3A CXCL1 MMP14 CPT1A IGFBP3 CPS1
Column: bmr.0280.f1.docx-0-Gene

Paper: PMC12592637
